Paper: PMC12819235
Source: Rummagene, which extracts columns of genes from supplementary tables. Genes are given as human symbols even where the study used another organism, and not in the table's order.

Column: fmed-12-1693164.nxml-Table_1-Immunophenotype
Genes (9): CD19, MME, CD33, FCER2, IL3RA, MS4A1, ITGAE, CD5, CD22
